Paper: PMC10792812
Source: Rummagene, which extracts columns of genes from supplementary tables. Genes are given as human symbols even where the study used another organism, and not in the table's order.

Column: 12967_2024_Article_4856.nxml-Table_1-Target
Genes (6): CCR2, CSF1, CSF1R, MARCO, S100A9, STAT3
